Source: Rummagene, which extracts columns of genes from supplementary tables. Genes are given as human symbols even where the study used another organism, and not in the table's order.

Genes (6): ASAH1, BID, DAAM1, GNAQ, NRAS, SFRP2
Column: ECE3-10-14256-s006.docx-0-gene
Caption: performed using qTOWER2.2 (Analytik Jena, Jena, Germany); the primer sequences are listed in (Table **S1**)  Table S1‐S6  Click here for additional data file

Paper: PMC7771137
